Paper: PMC2770319
Gene lists read by software from the paper's tables and supplementary files (Rummagene). Names were converted to human gene symbols, whatever the organism studied; row order is not kept.

Column: pone.0007765.s002.xls-Sheet1-Unnamed_6
Caption: Table S1 and **S2**  Top candidates for association between 550K genome-wide SNPs and AraC cytotoxicity. 553 significant SNPs were associated with AraC IC50 values with p-values <0.001.(0.10 MB XLS)  Click here for additional data file
Genes (360): KCTD12 DNAH9 CYP3A43 DERA HEATR1 SLC16A7 EEF2KMT LMCD1 SRRM4 ANKLE1 IGFBP3 FHOD3 MGAT5B CLYBL PCDH15 ADGRV1 CADPS PCDH9 CLDN23 MLLT3 TSC22D2 SLAMF9 ADGRL2 MASP1 MECOM ALKBH1 GAS1 LRRFIP1 SNPH MANEA PLD5 SLCO2A1 MCPH1 SLIT3 AUTS2 GALNT10 TYW1 MARCKS CACNB1 KCNK13 NRG3 CTCFL RMDN2 SMC5 PEBP4 EIF3H SUSD1 XYLT1 PDPN IRAG1 GPR137B SIRPA SPAG16 VIT PTPRM LYVE1 BCAS1 EPHB1 ERC2 DSCAML1 PTCD2 SLITRK5 DGKE PIK3C3 ANO9 DCLK1 HS3ST5 NRXN3 FBXL7 C10orf90 RASSF2 SLC25A21 RASGRF1 METTL4 CASP9 NFIA NETO1 PRKCB FLRT2 KCNT2 HS6ST2 SPART ZNF215 RPH3A SERPINA6 BCHE RBMS3 ZNF354B ACTRT1 ZNF608 FECH LNX2 COL4A2 EIF2AK1 PMEPA1 TUSC3 RPGR ANKRD44 FHL2 EXOC2 AMIGO1 CDH2 ATP11C FILIP1 MAP3K7 CIMAP3 MBOAT7 LRP1B DAOA POP4 CRTAM DCHS2 DIPK2A ENPP1 TMPRSS11D RHBDD1 AADAT ZNF626 IQGAP2 PFKP ELAVL2 GATA6 HTR4 FHIT MRPS27 RAD51B TUBGCP5 HDAC9 FMNL2 UBE3A SYK APBA2 FGF6 NFE2L3 HMGCLL1 SMOC1 TNK1 PGLYRP1 SLC9A9 HDAC4 EHMT1 KLF4 ZNF334 TFAP2A SLC22A16 IER5 ENTPD4 UGGT2 NXPH1 MN1 AKR1E2 TWIST1 PIEZO2 NPHP4 FGF20 AGA ZNF366 SEMA5A ST3GAL6 SLC24A2 GRM5 CELSR1 COL22A1 SCIN CALM2 FOXG1 IFRD1 PARS2 DLGAP2 OLFM4 DENND4A C1QTNF7 ASS1 SLC6A5 EPS8L3 COL19A1 C1orf174 CCDC63 CAST SMC2 CTBP2 DSC2 EVC2 CR1 AOPEP PRMT8 CD5L FIG4 TMTC2 NOTCH4 BMP2 TMCC3 POPDC3 YIPF7 CDH18 TM9SF2 GALNT18 ADGRD1 PDE5A KDM4C TBC1D32 CTNNA2 ZNF385B PRKAG2 GADL1 XPNPEP1 EML1 GPR18 ABLIM2 PALLD WDR72 MID2 SLC8A3 IRX5 MAP3K19 GNAS SOX5 PPP2R3A SESN1 ANGPT2 PDSS2 HAS2 TLE1 MTSS1 TOX2 MATN1 OLFML3 CSMD1 TAB2 PTPRD NUDT11 GOSR1 TLE4 RBKS PPFIBP2 DDX25 MKI67 FGF9 MAT2B EYS PUDP C6orf15 LRIG1 FGG NIPAL2 ANO4 WWOX IPO11 ACTN1 ZMYM2 COA6 FBP1 MYO16 CDH5 TMEM51 DNAH3 CRYBA1 NRIP1 KLF2 TNS3 TSHZ1 SLK TTYH2 FBXL5 ERMARD EPS15 PTPN12 CDH9 ALDH7A1 ADAMTS16 ZBTB18 CPD XKRX SNX16 NOVA1 TMEM87A CSMD2 SIRPB2 TNFRSF10A ID4 C9orf50 APOF LIG4 NMBR DNMBP SEMA6A TGIF2LX AAAS CAMTA1 POR NAV2 SHANK1 GPR183 ADAM23 IRX6 MICAL2 LMO4 LHFPL3 PDX1 GCNT2 DIAPH2 GSPT2 RNF144B LRRC28 SLAMF7 PRDM16 RAP1GDS1 UVSSA EDIL3 ZNF536 SLC5A4 GPR65 PRKG1 PLXDC1 IPO8 ARHGAP15 KCNT1 HLA-DRA NTF3 OR1J1 DUSP4 WNT5A MEIS3 CHMP7 SLC39A11 LARGE1 LRATD1 LZTS1 MDGA2 SGCZ GBE1 DOCK1 GCFC2 STK10 HNF4G ARL6IP6 ASIC2 CACNA1I STRBP NPM2 FBN2 TUSC1 EPHA7 RGS6 MMS22L KCNV1 NAV3 TCERG1L GNA13 ANKRA2 CADM1 FLI1 CRYGD GFRA2 PDE8A PTPRC TFAP2C MAFB WWC1 KCNIP4

Column: pone.0007765.s004.xls-Sheet1-Unnamed_2
Caption: **Table S4**  Top candidates for association between 492 SNPs and whole gene expression array data (54,000 probe sets). 100 SNPs among 492 located within or close to 78 genes were associated with 296 expression probe sets (220 unique genes) with p-values <10−6.(0.19 MB XLS)  Click here for additional data file
Genes (71): ARL4A NIPSNAP3B IPMK ALAD INCENP ATP11C SPART BTG1 PRKN TNS3 TMEM106B TUBGCP5 CHSY1 NINJ2 COCH TGM3 HAO2 OR6Q1 CADM1 SYT8 STAB2 TSC22D2 SORCS1 NDUFA3 AARS1 DOCK1 SH3RF1 RAB32 CDC50B PJA1 C1QB HLA-DRA CDKN2B PLD5 TPRG1 KCNN2 ADAMTS12 DDX10 JARID2 ECHDC3 MUSK NNMT ATF3 ENC1 PIK3R1 ZNF626 DIO3 NUDT11 PIGB CADM2 YIPF7 ZNF215 CNTN5 LYZL1 ADGRD2 MARCKS PSAT1 PTPRR CDK14 OSBPL9 FOXA2 STMN4 GCNT2 TP53BP2 TSPYL5 LSM6 CSMD1 IQGAP2 GPR183 DLGAP2 CEP350

Column: pone.0007765.s004.xls-Sheet1-Unnamed_6
Genes (179): TC2N MS4A6A LAMA1 ST14 TEX13A ADGRL1 RASGRF2 IFNA4 LECT2 CTHRC1 MSRB3 PIGB VMO1 TMEM176B HLA-DRB4 CREB5 PKN2 PTHLH SPATA22 WWTR1 NELL2 CEP295 OR2K2 EPB42 HLA-DQA1 GNG12 NRCAM CD93 KRT7 MAF1 TES FZD8 IDE OR2L2 MAP3K2 SLC25A29 EML2 NDUFS4 PRSS8 ACTA2 RUFY3 SEMA6D ATG16L2 TRIM46 LAMA3 MAB21L1 C5orf15 TTC21A KCNJ2 SCRN1 RGR LOX ARHGEF12 HOXD11 GPM6A IL33R OSTM1 PRF1 SRR UGGT2 GPR61 CTBP1 AICDA DNAH3 VAV3 NLRC3 PRLHR BCL2L15 CFAP91 GFM1 BBOX1 PTPRG GARIN5A FAM171B EIF4E3 SLC6A2 OR12D3 CHI3L1 AKR1C3 TDRD1 SMARCC2 AMER2 ZDHHC2 DCLK1 SIPA1L2 NHSL1 ATF7 NLGN4X CDAN1 NELL1 PTGFRN MAPK13 GCG PTPN2 MGMT PLCL1 ZBED5 LYPD6 ING4 ITGB1BP2 NEK11 WWC1 TMEM170A SNX4 CLEC7A MAPK10 HLA-DQB1 SP8 CRACR2B LARP6 MCHR1 EGFR SLC12A3 JHY NRXN3 SLC23A2 RAB3B OBSL1 BMPR1B SLC13A3 DISC1 HEY2 STBD1 ODF2L CYP17A1 FAM47A RAVER2 TMEM176A ABCC8 ARL2BP BACH2 DPT SLC6A16 NPFFR2 TTL CYP4V2 NR2F2 ZC4H2 FCER1A SPIC EDIL3 ATF2 TTC7B ATP6V1H GRB14 EPB41L1 BAALC EBP SLC10A3 TTC17 FRMD4B MED25 SLC2A8 S100A8 ITGA9 KIDINS220 PKD1L2 VXN UNC13C WDR72 DTX1 LMCD1 SCNN1A IGFBP3 RPS6KB2 ADGRF1 IGF2BP3 GLRA1 RNF141 TRRAP IL20RB TLR8 MAP3K3 RNF144B METTL4 STAB2 B3GAT2 SLC22A23 ZCWPW1

Column: pone.0007765.s005.xls-Sheet1-Unnamed_2
Caption: Table S4 and **S5**  Top candidates for association between 553 SNPs and whole gene expression data (54,000 probesets). 140 SNPs among 553 SNPs located within or close to 843 probe sets (563 unique genes) with p-values <10−6.(0.33 MB XLS)  Click here for additional data file
Genes (111): FBXL7 ID4 APOF WDR72 NFIA PDPN GNA13 SERPINA6 GADL1 GBE1 TSC22D2 NPHP4 PCDH15 TUSC1 CTNNA2 ZNF215 TUBGCP5 MAP3K19 CASP9 SPART MTSS1 IQGAP2 ARL6IP6 GCNT2 IFRD1 PDE8A COL19A1 FLRT2 IRX5 STK10 PTPRD NTF3 SLC22A16 POP4 TGIF2LX FECH PLXDC1 LNX2 KDM4C EPHA7 MID2 IER5 MRPS27 DENND4A LIG4 ZNF626 BCHE PIEZO2 SMC2 SEMA6A PDE5A DAOA PTCD2 FBN2 ERMARD CR1 MN1 EYS YIPF7 ANKRD44 TLE4 ASIC2 EHMT1 GSPT2 RAD51B KCNV1 ZNF608 POPDC3 LRATD1 RPH3A HDAC9 CADPS GATA6 TCERG1L IPO8 SMC5 MDGA2 PPP2R3A HLA-DRA CELSR1 ADAM23 AAAS LRIG1 FHIT CTCFL SGCZ WNT5A CSMD1 ADGRD1 RAP1GDS1 HS6ST2 SYK CADM1 CLYBL FGF6 GPR183 TNS3 ACTN1 SNPH AGA ADAMTS16 NUDT11 MARCKS LHFPL3 HS3ST5 CSMD2 NRG3 DUSP4 FGG SLITRK5 ATP11C

Column: pone.0007765.s005.xls-Sheet1-Unnamed_6
Genes (454): CA10 MYOZ3 PDGFC KISS1 SHB MYCBPAP CPZ HEXIM1 OBP2B FHAD1 DDX3X SLC13A3 TSPAN6 CAMK2B CD300LF TBX2 HOXD11 NIT1 KHDRBS3 MAB21L1 B3GNT7 KIR2DL4 TAF10 CCDC80 SMAD4 LARP6 NIN PSD BRSK2 CHI3L1 PCDH9 ONECUT2 MAP4K4 CELF5 SPON1 CAND2 ADGRL3 MFAP4 TNNT3 ARHGAP8 C7orf57 MFAP5 ITGA9 TREX2 TLE1 SERPINI2 ZNF667 SIRPD BCL11B SYVN1 CTBP1 GRIP1 TINAG COL4A2 CFAP20DC S100Z RNF187 LRRC38 ZNF546 GULP1 HOXD3 COL17A1 CASP4 PCOLCE CYBB MAGEA3 LGI1 FRAS1 EPHA3 BCL6 SGCG BCAM ARHGEF10 GPM6A PPIL6 CECR2 PCK1 SMIM21 SLC22A23 DNAAF9 ADRA1D ADAMTSL1 RAVER2 PRSS8 PLXNB3 NECTIN2 CYP4B1 PLCL1 MAGIX DAPK3 REDIC1 GALP ASGR2 IHO1 MYO7A RIN2 LTBP1 CYP2U1 LRATD1 CRTAM PPM1H TUSC3 PPP3R2 PTHLH ADAMTS18 ADAM12 KCNK17 EEIG1 NOS1 RUNX1 CXCL16 EPB41L4A CD209 RGR SACK1B UGT8 TAFA4 EAF2 CCDC85A JHY RERE DGLUCY MCF2 KLHL6 SQSTM1 BMP1 PTPRD ITGA8 TNS4 BACH2 CLINT1 UNC13C PSMG4 FZD7 RAP1GAP2 NKX1-1 HTR7 AHNAK2 LOX GPR22 GNGT1 GAL3ST3 CCN5 CAPS SP8 GABRD FAM43B TMEM54 ATG16L2 MAPK13 KLHL41 ELFN2 SLC1A7 TCP11L2 SERP2 OBSL1 WDR38 SULF1 MICAL2 SIX2 TPMT SLC16A14 H2AC25 SLC23A2 FGFRL1 MIPOL1 TCF20 BCAP29 ATN1 VAX2 SLC13A2 FYN SLC25A21 ADAMTS2 PHF2 TSPAN3 FEZ1 CC2D1A MXRA8 RHOB HRC TBXT GABRA4 GNA14 WNK2 GABRG2 IGFBP3 FA2H TLX3 GRHL2 VIPR2 EVC2 WDR87 OAF MAMLD1 FLT3 MYT1 SYTL4 BBS5 KRT13 TMED5 ABHD12B GAS1 PURG PACRGL ABCC8 JADE3 REPS2 ITIH4 CD93 PI3 RELL1 XYLT1 MAZ VAV3 SLC17A3 RBM46 TBX3 GLCCI1 FOXD1 LCP2 IQCH CST8 ABLIM2 REXO2 MAPK8IP2 ADAM28 HEY2 ZNF81 BTG4 RRAD GBA3 EFHC2 ST14 ARHGEF4 PARVG KCNE1 BNC2 SYT15 ASB5 CYP17A1 ZNF440 FCAR CNN1 S100A7A TREML2 S1PR2 ODF2L GP2 SLC11A1 MCMDC2 TOX FAXC KRT38 TRIM36 PCDHGC5 DMBX1 JMJD6 VN1R2 AKR1C2 WDR72 TNRC18 MERTK DOK5 DHRS7C ZNF775 PDCD6 CCDC74B GJD4 SEMA3A MS4A4A FBXL18 STBD1 ITGB1 IBSP TIMM17A ULK2 STT3B ARHGAP17 KCNQ2 CCDC7 OR5J2 RYR3 TPH2 CREB5 PZP MID1 RAB3B COL12A1 SLC22A13 TXNDC2 EPB42 EHF PRSS23 NELL2 CEACAM6 CELF4 TRIM50 LYLDT1 RDH16 FRRS1L HHEX FRMD4B KRT27 POLR1H TTL EFCAB5 PLAU IFNE DUSP9 CD14 TM4SF1 NDST4 FCER1A FILIP1 FBXO21 S100A7 KHDRBS2 PHIP PSEN1 POPDC1 IL36A NME5 NEBL HLA-DRB4 CENPI MYCN NRCAM CA9 EPHA6 EPHA4 PCMTD1 NHERF4 FXYD3 NEGR1 SSTR1 PTPN21 BOK GLRA3 CXCL6 PKD1L2 NR2F2 NPW C1QTNF3 CALCRL CCM2 PANX3 ZNF71 TPD52L1 DSC1 CLCN5 EML3 ATP11A GRM3 S100A8 NLGN3 GPR150 MAPT SOCS1 EPB41L1 GNG4 TFB2M ERICH6 SLC14A1 STX3 GH2 TRIM46 RPS9 MGAT4A GPRIN1 CALML4 MPL NOL4 SGPL1 ADGRL1 ST7L TAFA5 TRAP1 PHKG1 CAT MYO10 SLC22A4 NCR2 COL25A1 LAMA3 TCP10L DOCK5 FILIP1L MAP3K19 PFDN4 DTX1 GRIA3 TEX11 UGT2A3 GPR17 NXNL1 SFTPC MED25 ZBTB3 SPATA6L TSNARE1 FERMT1 SOX6 SLITRK6 GALNT13 KCNJ2 CAPN6 MYO5A BPNT1 KCNMB4 MMGT1 TRA ANKS1B STEAP4 RIMBP2 RRBP1 ZSCAN30 ZDHHC22 TMEM106B NRXN3 GFRA3 KIDINS220 CDKN1C FPR1 DIPK1B TESMIN KIF19 VPS26C SAGE1 OR2B3 MMRN2 MSX2 POGK TXNRD3 SUSD3 GRM1 PPP1R9A H2BW2 VPS26A SLC25A29 GPR143 NKX6-3 HCFC1 MSRB3 SEMG2 PCDHA3 C16orf46 RGS5 CABLES1 DISC1 JAKMIP3 ZNF875 MGMT TCF7L1

Column: pone.0007765.s003.xls-Sheet1-Unnamed_16
Caption: **Table S3**  Top SNPs that were significantly associated with both gemcitabine and AraC (p<0.001).(0.05 MB XLS)  Click here for additional data file
Genes (37): SIRPA CADM1 EEF2KMT TUBGCP5 LRRFIP1 CDH5 SYK TNS3 DLGAP2 ZNF626 SPART IPO11 NUDT11 EDIL3 ATP11C C10orf90 CRYGD TUSC3 ZNF215 KCTD12 GPR18 GPR183 HLA-DRA TAB2 ANGPT2 MARCKS IQGAP2 FLRT2 C9orf50 YIPF7 SLIT3 GCNT2 ADGRV1 CLDN23 TMTC2 CDH18 LZTS1

Column: pone.0007765.s001.xls-Sheet1-Unnamed_6
Caption: **Table S1**  Top polymorphism associated with gemcitabine cytotoxicity (IC50 values). 492 significant SNPs were associated with gemcitabine IC50 values with p-values <0.001.(0.09 MB XLS)  Click here for additional data file
Genes (307): DGKI CDH18 ADGRF4 SLC25A18 ARL6IP6 PTPRB TAB2 RAB4A ANKFN1 CAT ATRNL1 CNTN6 INCENP HAO2 STAB2 PTPRM RBFOX1 POU5F1B PPP2R2B LMO7 FYTTD1 CADM1 FAM135B RBM19 GHITM ADGRV1 OR12D2 ZSCAN20 SPART GOT2 C10orf90 IRX5 ADAMTS12 CNN3 KCTD12 PPP2R5C LZTS1 CSMD1 SORCS1 GGA1 CDCP1 TSPYL5 TCIM CRYGD NDUFA3 LAMA1 EDIL3 COL23A1 TMCO4 NOTCH4 DIO3 CHD1 LMX1A TNS3 CEP350 RPRM BAALC MC4R NAMPT CLDN14 OR14J1 OR6Q1 MYRFL GABBR2 SYT8 IL12B NUDT11 CDH5 RAB27A ALLC H2BC15 DCTD ACTL7B REPS2 CLDN23 EEF2KMT MUSK UGDH ALAD FOXA2 IPO11 COCH NKAIN3 ZNF215 GCNT2 ATP11C PDE4D UACA PCF11 RASGEF1B GABRG2 XPR1 KLHDC7A CACNA2D3 NIPSNAP3B DHRS3 REG1B NPBWR1 ZNF572 TGM3 ENC1 SH3RF1 CHST1 OSBPL9 ZKSCAN2 AGAP1 STXBP4 AJAP1 PLD5 TAFA2 FOXB1 RPL38 RPTOR STK10 AKNA WWC3 GPC5 RAD23B NDST3 SCARA5 LUZP2 MAGI2 C9orf50 LRRFIP1 FBXL7 CACNA2D2 GRIK1 PLD1 PRKN ADGRD2 SORCS3 ANGPT2 ATF3 CSGALNACT1 GEM PSAT1 C1QB EDARADD RBM12B THBS2 C1GALT1 DMRT2 ECHDC3 ITGA11 ADRA1D SPRY1 TLE4 PRDM2 DDX10 FBXL4 GAS7 HTATIP2 NETO1 PHF14 FLRT2 KIRREL3 AARS1 SON NEUROG3 SLIT3 PTPRD KLF4 HDGFL1 DLGAP2 CDKN2B PKIA CADM2 OR56B1 REG3G KCTD1 MMP16 TP53BP2 ABCA12 PIGB ANKRD50 SLC17A5 CDC5L CIMAP2 MAPK10 DNHD1 OCIAD1 ZNF596 MUC7 ZNF626 CC2D1A VNN1 TGFBI LPP PIK3R1 NNMT CNTN3 CDC50B HLA-DRA TUBGCP5 SCN2A SST MRPS9 STMN4 ACOXL EXOC4 CELSR1 MTSS1 CAMK2A CETN3 CELF4 CCDC74A GRM4 HDAC2 NSD1 ADH1B AKAP6 TTC6 SIRPA MMS22L TPRG1 ADGRD1 RNASE11 NOVA1 HSD3B1 TMTC2 NIPSNAP3A PTTG1 LSM6 GPR183 PDE3A OR9I1 N4BP1 CDKAL1 YIPF7 ARL4A TNFRSF11A SAA2 TLCD4 ZNF366 TG GPR18 SUCLG2 KLHL4 DOCK1 PRXL2C CCDC54 HS3ST1 PJA1 FLRT1 JARID2 LRRC7 TRAM1L1 MYT1L CHSY1 COL1A1 IPMK CDK14 NINJ2 CXADR UBXN10 GABRE NECTIN1 PTPRR CACNA1I GNPDA2 SEMA3A HDC TUSC3 DNM1L ZNF462 ADTRP FBXO15 TNFSF13B CRTAM RAB32 HMGB2 SYK TSC22D2 KCNN2 CCBE1 CRP STX18 MN1 FUT5 TMEM106B BEND7 CDH4 ZFP37 LPL ERC2 ADAMTSL1 CADPS MARCKS TAS1R2 NR2F2 FHIT SCIN PHF3 LYZL1 ADGRE1 DCBLD2 SEL1L PCDH18 HS3ST3B1 BTG1 CNTN5 DOK6 CHRDL2 PLXNA4 ZNF467 IQGAP2 STXBP3
